Paper: PMC12119775 (part 1 of 2)
Source: Rummagene, which extracts columns of genes from supplementary tables. Genes are given as human symbols even where the study used another organism, and not in the table's order.

Column: 13402_2024_1033_MOESM1_ESM.pdf-8-gene_id
Genes (57): A2M ADH1B ADH4 AGT AGXT AHSG ALB ALDOB AMBP APOA1 APOA2 APOB APOC1 APOC3 APOE APOH ASS1 AZGP1 C1S C3 CES1 CLU CPS1 CYP2A6 CYP2E1 CYP3A4 F2 FGA FGB FGG FN1 GATM GC HMGCS2 HP HPD HPX HRG ITIH1 ITIH2 KNG1 MT2A ORM1 P4HB PCK1 PEBP1 PLG RBP4 SERPINA1 SERPINC1 SERPINF2 SERPING1 TAT TF TMBIM6 TTR VTN

Column: 13402_2024_1033_MOESM1_ESM.pdf-8-gene_name
Genes (68): A2M ADH1B ADH4 AGT AGXT AHSG ALB ALDOB AMBP APOA1 APOA2 APOB APOC1 APOC3 APOE APOH ASS1 AZGP1 C1S C3 CES1 CLU CPS1 CYP2A6 CYP2E1 CYP3A4 F2 FGA FGB FGG FN1 GATM GC HMGCS2 HP HPD HPX HRG ITIH1 ITIH2 KNG1 MT-ATP6 MT-CO1 MT-CO2 MT-CO3 MT-CYB MT-ND1 MT-ND2 MT-ND4 MT-ND4L MT-ND5 MT-ND6 MT2A ORM1 P4HB PCK1 PEBP1 PLG RBP4 SERPINA1 SERPINC1 SERPINF2 SERPING1 TAT TF TMBIM6 TTR VTN

Column: 13402_2024_1033_MOESM1_ESM.pdf-9-ENSG00000111275; 13402_2024_1033_MOESM1_ESM.pdf-9-ALDH2
Genes (69): ABAT ACSL1 ADH1A ADH1C ALDH1A1 ANPEP AOX1 APCS ATF5 BAAT BHMT C1R C4BPA CAT CES2 CFH CFHR1 COL18A1 CP CPB2 CYB5A CYP2C8 CYP2C9 DCXR DHCR24 DUSP1 ECHS1 EPHX1 FABP1 FTCD G6PC1 GLUD1 GSTA1 IGFBP1 IGFBP4 ITIH3 MAT1A MGST1 MT1E MT1G ORM2 PAH PCK2 PGRMC1 PON1 PTMS RARRES2 SCD SCP2 SDC1 SDS SELENOP SEPHS2 SERPINA5 SERPIND1 SERPINF1 SHMT1 SLC22A1 SLC27A5 SLC2A2 SLC38A4 ST6GAL1 SULT2A1 TFR2 TMEM176A TMEM176B TMT1A UGT2B10 UGT2B4

Column: 13402_2024_1033_MOESM1_ESM.pdf-10-ENSG00000025423; 13402_2024_1033_MOESM1_ESM.pdf-10-HSD17B6
Genes (68): AADAC ACAA1 ACAA2 ACADSB ACADVL ACAT1 ACSM2A ACSM2B ADH6 ADI1 AFM ALDH6A1 ANG ANGPTL3 APLP2 APP AQP9 ARG1 ASGR1 ASGR2 C5 C8A C8B CD14 CFHR2 CFI CYP27A1 CYP4A11 DPYS EHHADH ERRFI1 F9 FBP1 FGL1 FMO3 FOS FURIN GHR GOT2 GRHPR HAMP HAO1 HGD HPN HSD11B1 HSD17B13 HSPD1 IDH1 LRP1 NNMT PHYH PIPOX PRDX6 PROC PTP4A1 RHOB RIDA RRBP1 RTN4 SERPINA4 SERPINA6 SLC22A7 SLC38A3 SLC39A14 SOD1 SORD UGP2 UGT2B7

Column: 13402_2024_1033_MOESM1_ESM.pdf-11-ENSG00000177606
Genes (69): A1CF ABHD2 AKR1D1 ALAD ALAS1 ALDH4A1 APMAP C4B C6 C9 CALD1 CBS CD164 CDHR5 CLDN1 CMBL CREG1 CRYL1 CYP2D6 CYP4F3 CYP8B1 ETFA F12 F5 FASN FCGRT GAMT GJB1 GPC3 GPD1 GPX3 HABP2 HPR HSD17B4 HSPA9 ID2 IGF2 INSIG1 IVD LMAN1 MAOB MST1 MTHFD1 NDRG2 ORMDL3 OS9 PDK4 POR PPP1R3B PRDX3 PROS1 QPRT RDH16 SCARB1 SDC2 SELENBP1 SERPINA11 SLC10A1 SLC7A2 SLCO1B1 SLCO2B1 SMIM14 STARD10 TDO2 TKFC TMEM123 UBB UGT2B15 ZFP36L1

Column: 13402_2024_1033_MOESM1_ESM.pdf-11-JUN
Genes (70): A1CF ABHD2 AKR1D1 ALAD ALAS1 ALDH4A1 APMAP C4B C6 C9 CALD1 CBS CD164 CDHR5 CLDN1 CMBL CREG1 CRYL1 CYP2D6 CYP4F3 CYP8B1 ETFA F12 F5 FASN FCGRT GAMT GJB1 GPC3 GPD1 GPX3 HABP2 HPR HSD17B4 HSPA9 ID2 IGF2 INSIG1 IVD LMAN1 MAOB MST1 MTHFD1 NCOA4 NDRG2 ORMDL3 OS9 PDK4 POR PPP1R3B PRDX3 PROS1 QPRT RDH16 SCARB1 SDC2 SELENBP1 SERPINA11 SLC10A1 SLC7A2 SLCO1B1 SLCO2B1 SMIM14 STARD10 TDO2 TKFC TMEM123 UBB UGT2B15 ZFP36L1

Column: 13402_2024_1033_MOESM1_ESM.pdf-12-ENSG00000124145; 13402_2024_1033_MOESM1_ESM.pdf-12-SDC4
Genes (69): ACOX1 AKR1C1 AKR1C4 ALDH1B1 ALDH1L1 ALDH3A2 APOA5 BHMT2 C2 C4A CDH1 CERS2 CHP1 CPN2 CYP1A2 CYP3A5 CYP4F2 DECR1 DHTKD1 DIO1 ECHDC2 EGR1 EIF5 ENTPD5 FMO5 GGCX GHITM GLYATL1 GNMT GSTA2 H1-0 HADHB HAGH HAO2 HMGCL IQGAP2 KHK LPIN2 LSR MBL2 MGAT4B MTTP MYO1B NADK2 OAF PBLD PCYOX1 PEPD PGLYRP2 PGM1 PLIN2 PON3 PTGR1 RAD23B SDHA SERINC1 SERPINA10 SHMT2 SIK1 SLC25A47 SLC38A2 SRP9 ST13 SUCLG2 TST UPB1 UQCRQ ZFAND5 ZNHIT1

Column: 13402_2024_1033_MOESM1_ESM.pdf-13-ENSG00000168237; 13402_2024_1033_MOESM1_ESM.pdf-13-GLYCTK
Genes (69): ACOX2 ADH5 AIG1 AKR1C2 AKR7A3 ALDH5A1 ALDH7A1 ALDH8A1 ALDH9A1 APOF ARL6IP1 BDH1 BKGD C4BPB CCND1 CD46 CDO1 CMPK1 COMT CRYZ DCAF11 DGAT2 DHRS3 ECH1 EPAS1 EPHX2 ETS2 F7 GLS2 GLYAT GOT1 GPAM GPT2 GSTO1 HAAO HJV IL6ST LEPR LIPC LRG1 LY6E MAN1A1 MASP2 MGLL MLXIPL MMUT MPST MT1F NDUFV1 NHERF2 NIPSNAP1 OTC PCBD1 PYGL REEP6 RETSAT RXRA SEC14L2 SEC62 SEL1L SF3B1 SIGMAR1 SLC31A1 SLC39A5 SLC40A1 TLCD4 TMPRSS6 TOB1 ZFP36

Column: 13402_2024_1033_MOESM1_ESM.pdf-14-ENSG00000139178; 13402_2024_1033_MOESM1_ESM.pdf-14-C1RL
Genes (70): ABCB4 ACADM ACSM5 ADIPOR2 AGPAT2 AHCY AK3 AKT2 APOM ATRN BCHE BLVRB BZW1 C8G CBR1 CEBPD CFHR3 CHPT1 CLUH CRAT CYP4V2 DDAH1 DDX3X DHRS7 DMGDH ECI1 EFNA1 ESPN ETNK2 F13B FAH FETUB GABARAPL1 GADD45B GNE GUSB HACD3 HIGD1A HNF4A IL13RA1 INHBE KLKB1 LONP2 MDH2 MPC2 MSMO1 MTCH2 NUCKS1 PAICS PC PDE4DIP PDXDC1 PECR PIK3R1 PKLR PLS3 POLDIP2 PRG4 PRODH2 PROX1 PSAT1 RORC SCCPDH SLC13A5 SLC25A13 SLC2A4RG SLC6A1 SORL1 TRAM1 TTC39C

Column: 13402_2024_1033_MOESM1_ESM.pdf-15-ENSG00000067082
Genes (70): ABCC6 ACADS ACO1 AK4 ARHGEF12 ASL ATP13A3 BNIP3 BOK C1orf115 C7 CDC50A CHI3L1 CYP4A22 DHRS1 EBP ECI2 EIF3E EIF4EBP2 ERBB3 F10 FH GALK1 GATD3 GCDH GPRC5C HAL HGFAC HMGCS1 HSD17B10 HSDL2 IGFBP2 ISOC2 LBP LPGAT1 LRP5 MAOA MASP1 MCFD2 MIMS2 MTARC2 MYORG NAMPT NNT OCIAD1 OGDHL PCSK6 PON2 RBP5 RGN SARDH SDHB SDHC SERPINA7 SLC27A2 SLC37A4 SLC66A2 SPP2 STEAP3 STT3B SULT1A1 TCEA3 TCIM TFPI TM7SF2 TMED5 TTC38 UQCRC2 UROC1 ZKSCAN1

Column: 13402_2024_1033_MOESM1_ESM.pdf-15-KLF6
Genes (69): ABCC6 ACADS ACO1 AK4 ARHGEF12 ASL ATP13A3 BNIP3 BOK C1orf115 C7 CDC50A CHI3L1 CYP4A22 DHRS1 EBP ECI2 EIF3E EIF4EBP2 ERBB3 F10 FH GALK1 GATD3 GCDH GPRC5C HAL HGFAC HMGCS1 HSD17B10 HSDL2 IGFBP2 ISOC2 LBP LPGAT1 LRP5 MAOA MASP1 MCFD2 MIMS2 MYORG NAMPT NNT OCIAD1 OGDHL PCSK6 PON2 RBP5 RGN SARDH SDHB SDHC SERPINA7 SLC27A2 SLC37A4 SLC66A2 SPP2 STEAP3 STT3B SULT1A1 TCEA3 TCIM TFPI TM7SF2 TMED5 TTC38 UQCRC2 UROC1 ZKSCAN1

Column: 13402_2024_1033_MOESM1_ESM.pdf-16-ENSG00000130173; 13402_2024_1033_MOESM1_ESM.pdf-16-C19orf80
Genes (68): ABCC2 ABCD3 ACACB AMFR AR ATP5PF BCAM C2orf72 CGNL1 CPT1A CRLS1 CYP2B6 DST EI24 FAM107B G0S2 GADD45A GUCD1 GYS2 H1-2 H2AC6 H2BC12 HDAC6 HIBADH HSD17B11 IARS2 ITPRID2 LDHD LECT2 LONP1 MATR3 MBNL3 MCCC2 MYLK NAPRT NDUFS1 NDUFS2 NID1 NIT2 NR2F6 PAPOLA PCCB PCYT2 PDLIM5 PJA2 PLXNB1 PRXL2A QDPR RNF128 SAR1B SC5D SDHD SLC25A20 SLC25A25 SLC28A1 SLC30A1 SLC35D1 SLC43A1 SLC47A1 SMOC1 SUCLG1 TM9SF3 TOLLIP TRIB1 UBXN4 UHMK1 USP9X VNN1

Column: 13402_2024_1033_MOESM1_ESM.pdf-17-ENSG00000106633
Genes (69): ABCA6 ABHD14B ACSL5 AFDN AIFM1 AKAP1 ANO6 ARHGAP35 ARHGEF10L CCDC47 CCNG1 CFB CGN CHCHD10 CLINT1 CNIH1 COBLL1 CTH CTSF CXCL12 CYP2C18 DAO DDT DNAJB9 DSP DUSP6 ELL2 ETNPPL F11 FAM8A1 FGFR4 FOSB FUOM GBA3 GCLC GJB2 HADH HECTD1 HNMT HYAL1 IGFALS ITGA1 KIAA1191 LCAT LEAP2 LGR4 LRPPRC MFSD2A MGMT MIA3 NDUFA10 NDUFA5 NFIC OAT PLPP3 PPP1R1A PTPN11 RAB14 RCAN1 SFXN1 SLC16A2 SLC25A1 ST3GAL1 SYT7 THRSP TPMT TSPAN6 TTPA XDH

Column: 13402_2024_1033_MOESM1_ESM.pdf-17-GCK
Genes (70): ABCA6 ABHD14B ACSL5 AFDN AIFM1 AKAP1 ANO6 ARHGAP35 ARHGEF10L CCDC47 CCNG1 CFB CGN CHCHD10 CISD3 CLINT1 CNIH1 COBLL1 CTH CTSF CXCL12 CYP2C18 DAO DDT DNAJB9 DSP DUSP6 ELL2 ETNPPL F11 FAM8A1 FGFR4 FOSB FUOM GBA3 GCLC GJB2 HADH HECTD1 HNMT HYAL1 IGFALS ITGA1 KIAA1191 LCAT LEAP2 LGR4 LRPPRC MFSD2A MGMT MIA3 NDUFA10 NDUFA5 NFIC OAT PLPP3 PPP1R1A PTPN11 RAB14 RCAN1 SFXN1 SLC16A2 SLC25A1 ST3GAL1 SYT7 THRSP TPMT TSPAN6 TTPA XDH

Column: 13402_2024_1033_MOESM1_ESM.pdf-18-ENSG00000126777; 13402_2024_1033_MOESM1_ESM.pdf-18-KTN1
Genes (70): ACBD5 ADGRG6 AGMAT AMDHD1 ARSD ARSL ATP6V0E2 CA2 CCNL1 COQ8A CPD CREB3L3 CYP4F12 DLD EGFR EIF1AX F11R FAHD1 FAM162A FAXDC2 FBXO17 FERMT2 FNDC3A FNDC5 GADD45G GLRX5 GOLIM4 GPT GSTZ1 HACD2 HEBP1 IBTK ID1 IL17RC INHBC INSR ITPR2 JUP KCTD3 KLC4 KLF9 MPDZ MT1X MTSS1 MYH14 NR1H4 OSBP PANK3 PDZK1 PGRMC2 POFUT1 PRDX2 RDH11 RPS6KA3 SEC23A SEC63 SLC17A9 SLC22A10 SNTB1 SORBS2 SRSF11 SYAP1 TCEA1 TOMM70 TPRG1L TSPAN9 TTC3 UGT1A4 WASL WWP1

Column: 13402_2024_1033_MOESM1_ESM.pdf-19-ENSG00000107566
Genes (70): ABCA1 ACMSD ADGRA3 AFF4 AGFG2 AGL ASPH CLPX COL27A1 COLEC11 CYP2J2 CYP4F11 CYP7A1 DBT DCAF6 DDI2 DGCR6L DNAJA3 DPP4 DPYD ENO3 ENOSF1 ENPP1 ESD ETFB ETFDH GBE1 GCGR GCH1 GCKR GLO1 GPR88 HACL2 HDHD3 HSD17B12 IL6R IPO7 KANK1 KLF15 KLHDC2 LARP4 MAN2A1 MGST2 MMADHC MOGAT2 MRPL37 MTARC1 MTMR4 NCOR1 NR0B2 NR1I2 PDS5A PEX19 PHGDH PLPBP PPARA PTEN PUM2 PXDC1 RBL2 RMND5A RND3 SAT2 SLC41A2 SMARCA2 SMG1 SMO TSKU UAP1 UGDH

Column: 13402_2024_1033_MOESM1_ESM.pdf-19-ERLIN1
Genes (69): ABCA1 ACMSD ADGRA3 AFF4 AGFG2 AGL ASPH CLPX COL27A1 COLEC11 CYP2J2 CYP4F11 CYP7A1 DBT DCAF6 DDI2 DGCR6L DNAJA3 DPP4 DPYD ENO3 ENOSF1 ENPP1 ESD ETFB ETFDH GBE1 GCGR GCH1 GCKR GLO1 GPR88 HACL2 HDHD3 HSD17B12 IL6R IPO7 KANK1 KLF15 KLHDC2 LARP4 MAN2A1 MGST2 MMADHC MOGAT2 MRPL37 MTMR4 NCOR1 NR0B2 NR1I2 PDS5A PEX19 PHGDH PLPBP PPARA PTEN PUM2 PXDC1 RBL2 RMND5A RND3 SAT2 SLC41A2 SMARCA2 SMG1 SMO TSKU UAP1 UGDH

Column: 13402_2024_1033_MOESM1_ESM.pdf-20-ENSG00000187824
Genes (67): ABCG8 ACBD4 ADK AFMID ANGPTL4 ANO1 ARRDC4 ASPDH ATPAF1 BCKDHB BTD C8orf82 CCT8 CEBPG CFHR5 CFL2 CPT2 CYP3A7 DMD ERLIN2 EVA1A FDX1 FXR1 GCHFR GGH GOLGB1 GPLD1 IGF1 IL1R1 IL1RAP ITCH LMBRD1 MAMDC4 MATN2 MICU1 MPLKIP MTUS1 NFIA NT5E NUDT16 NUDT5 OCIAD2 OSBPL9 PANK1 PGAP3 PI4K2B PIGR PLOD2 PMPCA PMPCB PPP6R2 RDX SETD7 SH3BGRL2 SLC23A2 SLC25A42 SLC35A3 SLC46A3 SMARCA1 STAP2 TM7SF3 TMEM106B TMEM120A TOR1AIP2 TXN2 YES1 ZBED1

Column: 13402_2024_1033_MOESM1_ESM.pdf-20-TMEM220
Genes (70): ABCG8 ACBD4 ADK AFMID ANGPTL4 ANO1 ARRDC4 ASPDH ATPAF1 BCKDHB BTD C8orf82 CCL16 CCT8 CEBPG CFHR5 CFL2 CPT2 CYP3A7 DMD ERLIN2 EVA1A FDX1 FXR1 GCHFR GGH GOLGB1 GPLD1 IGF1 IL1R1 IL1RAP ITCH LMBRD1 MAMDC4 MATN2 MICU1 MPLKIP MT-ATP8 MTUS1 NFIA NT5E NUDT16 NUDT5 OCIAD2 OSBPL9 PANK1 PGAP3 PI4K2B PIGR PLOD2 PMPCA PMPCB PPP4R3B PPP6R2 RDX SETD7 SH3BGRL2 SLC23A2 SLC25A42 SLC35A3 SLC46A3 SMARCA1 STAP2 TM7SF3 TMEM106B TMEM120A TOR1AIP2 TXN2 YES1 ZBED1

Column: 13402_2024_1033_MOESM1_ESM.pdf-21-ENSG00000124588; 13402_2024_1033_MOESM1_ESM.pdf-21-NQO2
Genes (68): ABCC9 ABCG5 ACSM3 AGMO AKR7A2 ALKBH7 AMT ANKH ARHGEF40 ATP11C BCLAF1 CAPN5 CCNC CCS CHDH CITED2 CLDN12 CLIP1 CMAS CPNE3 CRY2 CTSO CYP39A1 EBPL ECHDC1 ECHDC3 EPB41L4B EPHA1 FAM20C FGGY FOXN3 FUBP3 GFM1 GLDC HLF HSD17B2 IPO5 ISOC1 KLHDC10 MPC1 MRPL24 NFE2L2 NRBP2 OSGIN1 PAPSS2 PCTP PEMT PEX5 PPM1A PPP2R5A PPP4R2 RAB18 RCL1 SBDS SFXN5 SIK2 SLC17A4 SLC51A SLC6A12 SPRYD4 TAB2 TLE1 TMEM245 TMT1B TNS2 TWF1 USO1 ZNF24

Column: 13402_2024_1033_MOESM1_ESM.pdf-22-ENSG00000166311
Genes (69): ACOT13 ACSS2 ADGRL2 AKAP9 ALCAM BBOX1 BIRC6 BPHL CCDC25 CEACAM1 CES3 CGGBP1 CHST13 CLK1 CPEB4 CSRNP1 CTR9 CXCL2 CYFIP2 DERA DHCR7 DHFR ELP2 EPHB4 FEM1B FNIP2 GDA GLOD4 GLT8D1 GLTPD2 HBB HES1 HPGD IGSF8 KLF3 LPP LSS LYRM1 MBNL2 MEGF9 MRPS35 MT1M NCOA2 NT5DC1 PALMD PDIA5 PER1 PRKAA1 PTPRK RAB17 RALGAPA2 SCRN2 SDSL SH3D19 SHC2 SLC16A1 SLC17A2 SLC1A2 SLC20A2 SLC25A15 SMAD4 SMIM19 SP3 TJP2 TMEM205 TMEM37 TTC17 TTPAL ZNF638

Column: 13402_2024_1033_MOESM1_ESM.pdf-22-SMPD1
Genes (70): ACOT13 ACSS2 ADGRL2 AKAP9 ALCAM BBOX1 BIRC6 BPHL CCDC25 CEACAM1 CES3 CGGBP1 CHST13 CLK1 CPEB4 CSRNP1 CTR9 CXCL2 CYFIP2 DERA DHCR7 DHFR ELP2 EPHB4 FEM1B FNIP2 GDA GLOD4 GLT8D1 GLTPD2 HBB HES1 HPGD IGSF8 KLF3 LPP LSS LYRM1 MBNL2 MEGF9 MRPS35 MT1M NCOA2 NT5DC1 PALMD PDIA5 PER1 PRKAA1 PTPRK RAB17 RALGAPA2 SCRN2 SDSL SH3D19 SHC2 SLC16A1 SLC17A2 SLC1A2 SLC20A2 SLC25A15 SMAD4 SMIM19 SP3 SRD5A2 TJP2 TMEM205 TMEM37 TTC17 TTPAL ZNF638

Column: 13402_2024_1033_MOESM1_ESM.pdf-23-ENSG00000242265; 13402_2024_1033_MOESM1_ESM.pdf-23-PEG10
Genes (70): ACSF2 ARRDC3 ASPG BEX3 BRWD1 CADM1 CAND1 CDC14B CLDN15 CPPED1 CXADR DDX1 DHRS4 EHBP1 EIF2A ENPEP EXOC3L4 FAHD2A FGFR3 FGFRL1 FN3K FST GALNT1 GBP7 GCLM GNG12 GOLGA4 HINT2 IDI1 IRS1 IRS2 ITFG1 LDLR MAP3K2 MED13 MMAB MOCS2 NMD3 NR3C1 OPA1 P4HA1 PCMTD2 PDE8A PID1 PLIN5 PNISR PNN PPP1R16A PPP2R1B PRKAB2 PSD3 PSME4 RDH10 RGS5 RMDN1 RND1 RREB1 SELENOO SNX4 SORBS3 SPAG9 SRD5A1 SUOX TCAIM TIPE1 TMEM63B UBL3 YTHDF3 ZDHHC9 ZNF146

Column: 13402_2024_1033_MOESM1_ESM.pdf-24-ENSG00000133142
Genes (67): AASS ACAT2 ACOT2 ARFGEF2 ARHGAP5 COX11 CRYAA CTPS1 CYP2A7 DECR2 DICER1 EMP2 ERBIN ESRP2 FAM13A FRK GCSH GK GNPNAT1 GOLGA5 GRPEL1 HOMER2 HTRA1 JMJD1C KDM8 MACO1 MACROD1 MAP3K13 MAPK6 MCCC1 MDN1 METAP2 N4BP2L1 NET1 NIT1 NR4A1 OCEL1 PDE3B PEX13 PHF3 PHLDB2 PPM1B PRRG4 PSMC6 PVR RBM25 RHOU RORA RRN3 SIAH2 SLCO1B3 SLTM SMLR1 SMPDL3A SNX14 STAG2 STRADB TMEM192 TMEM97 TOP2B TRIM24 TRPM7 TTC36 UBE3A UFM1 USP47 WASHC4

Column: 13402_2024_1033_MOESM1_ESM.pdf-24-TCEAL4
Genes (68): AASS ACAT2 ACOT2 ARFGEF2 ARHGAP5 COX11 CRYAA CTPS1 CYP2A7 CYP2D7 DECR2 DICER1 EMP2 ERBIN ESRP2 FAM13A FRK GCSH GK GNPNAT1 GOLGA5 GRPEL1 HOMER2 HTRA1 JMJD1C KDM8 MACO1 MACROD1 MAP3K13 MAPK6 MCCC1 MDN1 METAP2 N4BP2L1 NET1 NIT1 NR4A1 OCEL1 PDE3B PEX13 PHF3 PHLDB2 PPM1B PRRG4 PSMC6 PVR RBM25 RHOU RORA RRN3 SIAH2 SLCO1B3 SLTM SMLR1 SMPDL3A SNX14 STAG2 STRADB TMEM192 TMEM97 TOP2B TRIM24 TRPM7 TTC36 UBE3A UFM1 USP47 WASHC4

Column: 13402_2024_1033_MOESM1_ESM.pdf-25-ENSG00000136153; 13402_2024_1033_MOESM1_ESM.pdf-25-LMO7
Genes (70): ABCA5 ABCB11 ABHD6 ACAD10 ACSS3 AQP3 ARHGEF26 ARMC6 ATL2 BACE1 BAIAP2 CACFD1 CERS4 CFHR4 CLYBL CPOX CPQ CROT CXCL14 DDX18 DENND11 DNAJC19 EDEM3 EPB41L5 FAAH FMR1 FOXA3 FOXRED1 HOOK1 HSD17B8 IREB2 IYD KAT2B KLHL24 LPA LRP6 LRRC28 MAN1A2 MME MRPL19 MRPS26 NIPSNAP3A NMRK1 ONECUT2 PCCA PGM3 PHLDA1 PKP4 PLIN4 PPIG PRPF40A RANBP2 SEC24A SEPSECS SLC22A3 SLC25A46 SLC4A4 SMC6 TARS1 TCEA2 TEX2 TMEM263 TSTD1 TXNRD2 UGT3A1 URI1 VAV2 VKORC1L1 YIPF6 ZYG11B

Column: 13402_2024_1033_MOESM1_ESM.pdf-26-ENSG00000138942; 13402_2024_1033_MOESM1_ESM.pdf-26-RNF185
Genes (68): ABCA8 ABHD15 ACOT12 ARL5B ASB13 BORCS7 CBR4 CDC5L CPN1 CTBS CUX2 DCUN1D1 DCUN1D4 DHODH ERO1B FCN3 FOXO1 FZD5 HACL1 HELZ HIBCH LHPP LIN7C LIPG LMBRD2 MAP1LC3A MXI1 NAT8 NDFIP2 NDUFAF8 NFIL3 NHSL1 NR1I3 NUDT4 PCM1 PINK1 RAMP1 RBBP9 RNF103 RNF152 ROCK1 RTP3 SCYL2 SEC24B SECISBP2L SIAE SLC25A10 SLC25A4 SLC30A9 SLC39A11 ST3GAL6 SYBU TAPT1 TM4SF5 TMEM14A TNRC6A TOB2 TOM1L1 TRAP1 TRAPPC8 U2SURP UFL1 VAMP7 VIL1 ZC3H13 ZC3H15 ZMPSTE24 ZRANB2

Column: 13402_2024_1033_MOESM1_ESM.pdf-27-ENSG00000205707
Genes (67): ADAMTSL4 ADHFE1 AGTR1 AGXT2 ALDOC ATP8B1 C5orf24 C6orf120 CCNB1IP1 CDC42BPA CLCN5 CLMN CNKSR3 COPS2 COQ5 CPEB2 CPED1 CUL3 DCPH1 DLG1 DNAJC16 DNAJC22 ELOVL2 FGFR2 FOXA2 GFRA1 GPC6 H2BC5 HCN3 ISCA1 MOCOS MOGAT3 MON2 MRPL40 MSRB2 MT1H NAGS NKTR NR1D2 OPLAH PCOLCE PHKA2 PLEKHA6 PLSCR4 PPARGC1A PTPN3 RAB4A RBFOX2 RSAD1 SCAF11 SELENOI SEPTIN10 SLC30A10 SLC9B2 SORBS1 SPTBN2 TAB3 TEAD1 THEM6 THOP1 TMEM38B TMEM41B TSPAN12 TUT7 VWA8 ZCCHC14 ZMYND11

Column: 13402_2024_1033_MOESM1_ESM.pdf-27-LYRM5
Genes (66): ADAMTSL4 ADHFE1 AGTR1 AGXT2 ALDOC ATP8B1 C5orf24 C6orf120 CCNB1IP1 CDC42BPA CLCN5 CLMN CNKSR3 COPS2 COQ5 CPEB2 CPED1 CUL3 DCPH1 DLG1 DNAJC16 DNAJC22 ELOVL2 FGFR2 FOXA2 GFRA1 GPC6 H2BC5 HCN3 ISCA1 MOCOS MOGAT3 MON2 MRPL40 MSRB2 MT1H NAGS NKTR NR1D2 OPLAH PCOLCE PHKA2 PLEKHA6 PLSCR4 PPARGC1A PTPN3 RAB4A RBFOX2 RSAD1 SCAF11 SELENOI SLC30A10 SLC9B2 SORBS1 SPTBN2 TAB3 TEAD1 THEM6 THOP1 TMEM38B TMEM41B TSPAN12 TUT7 VWA8 ZCCHC14 ZMYND11

Column: 13402_2024_1033_MOESM1_ESM.pdf-28-ENSG00000165156
Genes (69): AADAT ABHD10 ADRA1A AGPS ATF3 ATP2B2 AUTS2 CAMSAP3 DEPDC7 DUSP10 DYNLT3 ELFN1 FOXN2 GALT GNAQ GRB10 IRF6 ITSN1 KIDINS220 KMO KMT2C LIFR LRP3 LRRC8D MAGI1 MAP3K20 MARCHF7 MIB1 MTMR10 MYH10 MYOM1 NR5A2 OLFM2 OSBPL8 PAWR PIGK PKP2 PLD1 PNPLA8 PNPO PPL PRKAG2 PTGR3 PTPRD RAPGEF2 RHOBTB3 RPRD1B SACM1L SH3PXD2A SHTN1 SKIC3 SLC22A9 SLC35F5 SLC39A8 SLC67A1 SOWAHC SS18L1 SSBP3 STYX THNSL2 TMEM181 TRIAP1 TUBE1 TUG1 UBE2V2 UBR3 USP15 WDR72 ZRANB1

Column: 13402_2024_1033_MOESM1_ESM.pdf-28-ZHX1
Genes (68): AADAT ABHD10 ADRA1A AGPS ATF3 ATP2B2 AUTS2 CAMSAP3 DEPDC7 DUSP10 DYNLT3 ELFN1 FOXN2 GALT GNAQ GRB10 IRF6 ITSN1 KIDINS220 KMO KMT2C LIFR LRP3 LRRC8D MAGI1 MAP3K20 MIB1 MTMR10 MYH10 MYOM1 NR5A2 OLFM2 OSBPL8 PAWR PIGK PKP2 PLD1 PNPLA8 PNPO PPL PRKAG2 PTGR3 PTPRD RAPGEF2 RHOBTB3 RPRD1B SACM1L SH3PXD2A SHTN1 SKIC3 SLC22A9 SLC35F5 SLC39A8 SLC67A1 SOWAHC SS18L1 SSBP3 STYX THNSL2 TMEM181 TRIAP1 TUBE1 TUG1 UBE2V2 UBR3 USP15 WDR72 ZRANB1

Column: 13402_2024_1033_MOESM1_ESM.pdf-29-ENSG00000170522; 13402_2024_1033_MOESM1_ESM.pdf-29-ELOVL6
Genes (67): ABLIM3 ABTB2 ADAMTS1 ANKRD28 ANKRD46 ART4 ASCC3 ASMTL ATOSA ATP11B BDH2 BIRC2 CAMK2D CEP57 CNST DNAJC25 DNASE1L3 ELK4 FBXO22 FBXO27 FBXO3 FBXO8 GNA11 GOLT1A HBP1 HINT3 HMGB3 IMPACT INSIG2 KPNA1 LANCL1 LARP1B MEF2A MTFR1 MTIF2 MVK NDUFS4 NUGGC OBSL1 PEX6 PHAF1 PHF8 PIK3C2A PKN2 PLEKHA1 PPTC7 PRADC1 PRODH PTAR1 RABEPK RALGPS2 RBBP6 RITA1 RNF123 SALL1 SCOC SENP6 SESN3 SHROOM1 SIRT5 SLC1A1 THRB TMEM254 TMEM82 TNKS2 TRIM33 ZCCHC24

Column: 13402_2024_1033_MOESM1_ESM.pdf-30-ENSG00000135100
Genes (69): ADSS1 ALPL ALS2 BET1 BLTP1 C1orf21 CCDC198 CCDC90B CHN2 CHRD CLDN3 COBL COG3 CRBN CUL4B ECM2 FBXO28 FGD4 FOXA1 GCAT GLCE GRB14 HLTF HOGA1 HS2ST1 KCNJ8 KIF13A KRCC1 MANEA MARCHF5 MFAP4 MLYCD MORC3 MPV17L MSRA NAT2 NAXD NLN NRIP1 PAIP2B PATJ PER3 PLA2G12A PPFIBP2 PPID RB1CC1 RIMOC1 RNF14 RNF141 RPP14 RPRD1A SEPTIN4 SGCB SIKE1 SLC25A30 SLC33A2 SOCS2 SOX13 SPHK2 TBL1X TMEM64 TMX3 TPP2 TRPM8 UBA5 UCHL5 USH2A USP8 ZCCHC2

Column: 13402_2024_1033_MOESM1_ESM.pdf-30-HNF1A
Genes (67): ADSS1 ALPL ALS2 BET1 BLTP1 C1orf21 CCDC198 CCDC90B CHN2 CHRD CLDN3 COBL COG3 CRBN CUL4B ECM2 FBXO28 FGD4 FOXA1 GCAT GLCE GRB14 HLTF HOGA1 HS2ST1 KCNJ8 KIF13A KRCC1 MANEA MFAP4 MLYCD MORC3 MPV17L MSRA NAT2 NAXD NLN NRIP1 PAIP2B PATJ PER3 PLA2G12A PPFIBP2 PPID RB1CC1 RIMOC1 RNF14 RNF141 RPP14 RPRD1A SGCB SIKE1 SLC25A30 SLC33A2 SOCS2 SOX13 SPHK2 TBL1X TMEM64 TMX3 TPP2 TRPM8 UBA5 UCHL5 USH2A USP8 ZCCHC2

Column: 13402_2024_1033_MOESM1_ESM.pdf-31-ENSG00000124615
Genes (69): AHCTF1 ARL4D ASNSD1 ATAD3A ATF7IP2 ATG2B B4GAT1 BCCIP BTAF1 CAPN7 CNDP1 DCAF10 DDC DLC1 EDNRB GABPA GFM2 GNAI1 GOPC GPR37 HBS1L IFIT1 IL17RE IL1RN KLF12 LACTB2 LRRC58 MAN1C1 MAP7 MFAP3L MRPS22 MYC NFS1 NOAZFP NOL11 NUDT9 OXR1 PALS1 PDK2 PDSS2 PHLPP1 PHYHD1 PMM1 PPP1R3C QTMAN RNF170 RYBP SEMA4G SIRT3 SLC25A18 SLC35A5 SOCS6 SPARCL1 SREK1 ST7 TBC1D23 TBX3 TCF12 TFAM TMEM161A TMEM47 TMEM98 TRAPPC6B USP12 VSNL1 WEE1 ZBTB44 ZNF281 ZNF33A

Column: 13402_2024_1033_MOESM1_ESM.pdf-31-MOCS1
Genes (69): AHCTF1 ARL4D ASNSD1 ATAD3A ATF7IP2 ATG2B BCCIP BTAF1 CAPN7 CNDP1 CYP2B6 DCAF10 DDC DLC1 EDNRB GABPA GFM2 GNAI1 GOPC GPR37 HBS1L IFIT1 IL17RE IL1RN KLF12 LACTB2 LRRC58 MAN1C1 MAP7 MFAP3L MRPS22 MYC NFS1 NOAZFP NOL11 NUDT9 OXR1 PALS1 PDK2 PDSS2 PHLPP1 PHYHD1 PMM1 PPP1R3C QTMAN RNF170 RYBP SEMA4G SIRT3 SLC25A18 SLC35A5 SOCS6 SPARCL1 SREK1 ST7 TBC1D23 TBX3 TCF12 TFAM TMEM161A TMEM47 TMEM98 TRAPPC6B USP12 VSNL1 WEE1 ZBTB44 ZNF281 ZNF33A

Column: 13402_2024_1033_MOESM1_ESM.pdf-32-ENSG00000136371; 13402_2024_1033_MOESM1_ESM.pdf-32-MTHFS
Genes (68): ABCE1 ANKS4B ANXA9 ARHGAP12 BMERB1 CD302 CDC37L1 CDHR2 CERT1 CHD9 CHURC1 CMTM8 DHRS4L2 DMXL1 DNAJC21 EVI5 FANCC FBXL3 FMO4 FOLH1 FRMD4B GIPC2 GRAMD1C HS3ST3B1 HSD17B14 IDNK IMPA1 KLF11 MALSU1 MTO1 MYRIP NEU4 NFYB NIPBL NTHL1 PDZD8 PEX11A PIK3R4 PLS1 RAB3GAP2 RAD54L2 RAI14 RANBP10 RETREG1 ROCK2 RRAS2 SCML1 SGCE SHBG SHLD2 SLC22A25 SLC25A16 SLC2A10 SLK SMAD5 SMC5 SNRK TBC1D15 TMEM53 TPD52L1 USF3 USP16 USP6NL VPS13A WDR36 ZC3H14 ZNF302 ZZZ3

Column: 13402_2024_1033_MOESM1_ESM.pdf-33-ENSG00000093217; 13402_2024_1033_MOESM1_ESM.pdf-33-XYLB
Genes (68): ADAMTS13 APBB2 ARID4A ATAD1 AVPI1 BCAS2 BLTP3B CCNT2 CLDN14 CNGA1 CPEB3 CREBRF CRIPTO CSAD CYB5D2 CYP1A1 DDX46 DENND5B DHRS2 DNTTIP2 DPY19L4 ECM1 FZD4 GDF15 GXYLT1 HMGCR IFT88 KALRN LRATD2 MAPK8 MKLN1 MOSPD3 NAA30 NAV2 NR4A2 OSBPL11 PARD3 PCSK9 PEX1 PIGV POT1 PPIP5K2 PREPL RABEP1 REPS1 RMND1 SERTAD2 SH2D4A SHANK3 SKP2 SLC16A13 SLC19A1 SLC19A2 SLC26A1 SSX2IP TENM1 TMEM131L TRIP11 TTC19 USP38 XPNPEP2 YTHDC2 ZBTB18 ZNF148 ZNF280D ZNF395 ZNF512B ZNF644

Column: 13402_2024_1033_MOESM1_ESM.pdf-34-ENSG00000151553
Genes (70): ABCB10 ABCG2 ACADL ADCY1 ATE1 ATP2B1 BOD1L1 CARNMT1 CD5L CEBPA CEPT1 COX18 CRHBP CUL2 DIAPH2 FAM110C FAM149A FBLN5 FBXL4 FRS2 GATA4 GPHN GTPBP10 HEATR5B HERC4 ICE2 KIAA1217 KIF21A KLHL2 KPNA3 LIMS2 LURAP1L LYSMD3 MAIP1 MAP3K5 MCC MPHOSPH10 N4BP2 NDUFAF1 NGEF NUDT12 NUP88 OIT3 PACSIN3 PDHX PLA2G12B PLEKHA5 PROZ RASGEF1B RELN RNF125 RNF146 RNF217 RWDD2B SATB1 SLC17A1 TADA1 TCAF1 THAP5 TMEM184A TRIM55 UPF2 USP25 USP34 VPS54 WWC2 ZBTB10 ZFTA ZNF277 ZXDB

Column: 13402_2024_1033_MOESM1_ESM.pdf-34-FAM160B1
Genes (69): ABCB10 ABCG2 ACADL ADCY1 ATE1 ATP2B1 BOD1L1 CARNMT1 CD5L CEBPA CEPT1 COX18 CRHBP CUL2 DIAPH2 FAM110C FAM149A FBLN5 FBXL4 FRS2 GATA4 GPHN GTPBP10 HEATR5B HERC4 ICE2 KIAA1217 KIF21A KLHL2 KPNA3 LIMS2 LURAP1L LYSMD3 MAP3K5 MCC MPHOSPH10 N4BP2 NDUFAF1 NGEF NUDT12 NUP88 OIT3 PACSIN3 PDHX PLA2G12B PLEKHA5 PROZ RASGEF1B RELN RNF125 RNF146 RNF217 RWDD2B SATB1 SLC17A1 TADA1 TCAF1 THAP5 TMEM184A TRIM55 UPF2 USP25 USP34 VPS54 WWC2 ZBTB10 ZFTA ZNF277 ZXDB

Column: 13402_2024_1033_MOESM1_ESM.pdf-35-ENSG00000080546; 13402_2024_1033_MOESM1_ESM.pdf-35-SESN1
Genes (65): AASDHPPT ACY3 AGGF1 AP1AR ATP7B BAG4 CCDC14 CD36 DGCR6 DIP2C ELMOD2 EPM2AIP1 FEM1C FYB2 GRTP1 HDHD2 IDE KCND3 KDR KRIT1 LIN7A LNPK LTN1 LYNX1 MAP4K3 MINPP1 MPZL2 MTREX MYCL NEDD4 PALM3 PCF11 PCMTD1 PCNX4 PFKFB1 PGAP2 PGCKA1 PHF20L1 PNPLA4 PROSER2 PTPRB RBKS S1PR1 SGK2 SLC23A1 SNX13 SPTLC3 STARD4 STARD5 STX17 TBC1D24 TENT4B TFB2M TMEM184C TMPRSS2 TRAPPC11 UBN2 WDR3 ZBTB33 ZCCHC9 ZFYVE16 ZHX3 ZNF326 ZNF451 ZNF770
